Gene lists read by software from the paper's tables and supplementary files (Rummagene). Names were converted to human gene symbols, whatever the organism studied; row order is not kept.

Genes (10): DNMT1, GABRB3, GAD1, GAD2, MECP2, OXTR, RELN, TET1, TET2, TET3
Column: v1.xml-Table_1-mRNAs

Paper: PMC5575980
